Paper: PMC9090808
Source: Rummagene, which extracts columns of genes from supplementary tables. Genes are given as human symbols even where the study used another organism, and not in the table's order.

Column: 41431_2022_1046_MOESM4_ESM.xlsx-Sheet1-Supplemental_Table_7_Significantly_differentially_expressed_genes_DEGs_between_cases_and_controls; 41431_2022_1046_MOESM4_ESM.xlsx-Sheet1-Unnamed_1; 41431_2022_1046_MOESM4_ESM.xlsx-Sheet1-Unnamed_6; 41431_2022_1046_MOESM3_ESM.xlsx-Sheet2-Supplemental_Table_S1_Differentially_expressed_genes_between_cases_and_controls; 41431_2022_1046_MOESM3_ESM.xlsx-Sheet2-Unnamed_1; and 1 more
Caption: p-value, FDR padj < 0.05 between the patients and the healthy controls (Supplementary Table **7**)  Supplementary Table 7
Genes (111): KYNU HDAC9 SLC1A5 HBE1 SELENBP1 TUBB2A EREG HBA2 TMCC2 TMEM164 CPEB2 PTGS2 RUBCNL RNF187 LGALS3 ABHD5 PTGFRN ODAD4 DAAM2 RAD23A RAVER2 HMBS CNTNAP3 FKBP1B CRISPLD2 AKR1E2 SLA2 SYAP1 H2AC25 SH2D2A GPX3 DPM2 GMPR OSBP2 CLEC4E ENC1 PHF24 SYTL3 HBB HECW2 GZMB H1-0 CEBPD R3HDM4 PITHD1 OLFM1 AVIL ZNF155 G0S2 SLC7A5 CDC42EP2 CHSY1 DTNA NTSR1 PDE4D PRDX6 TMCC3 PLSCR1 NT5M DUSP2 GCAT RAP1GAP RAB20 ADGRG3 MAP1B MAP2K3 FOSL2 PRSS21 MPZL1 NATD1 METRNL PLEK2 FOS HBD GPX1 CD101 PPARGC1B EMP1 ATG2A GFOD2 C1orf116 BSG PAGE2B HIF1A ALAS2 SYNM RGS2 HEY1 PDE3B MARCHF8 IER3 GPR162 RNF10 HBA1 ANK1 ALOX5AP H2AJ GABARAPL1 TRIM71 GSDMB NINJ2 TREM1 CREM TP53INP2 IL18RAP FBXO9 SMOX PTMS TPST1 SIPA1L2 BAG1

Column: 41431_2022_Article_1046.nxml--Gene
Caption: The most significant upregulated genes were spermine oxidase (SMOX) (logFC = **2**)  Differentially expressed genes that are known to be highly expressed in the brain, eye, and/or heart and had a log fold-change (logFC) of ≥ 2.0 or ≤ −2.0 and false discovery rate (FDR) of ≤0.05SMOXOSBP2GPX3RAP1GAPHEY1G0S2GCATMAP1BSYNMZNF155OLFM1RAVER2NTSR1TUBB2A
Genes (14): RAVER2 OLFM1 ZNF155 RAP1GAP TUBB2A MAP1B OSBP2 GPX3 SYNM SMOX NTSR1 GCAT HEY1 G0S2
